Source: Rummagene, which extracts columns of genes from supplementary tables. Genes are given as human symbols even where the study used another organism, and not in the table's order.

Genes (6): CDX2, GATA3, MLH1, MSH2, MSH6, PMS2
Column: fphar-14-1284316.nxml-TABLE_1-Abbreviations

Paper: PMC10828894
